Paper: PMC9157015
Source: Rummagene, which extracts columns of genes from supplementary tables. Genes are given as human symbols even where the study used another organism, and not in the table's order.

Column: main.nxml--Unnamed_0
Caption: A total of 307 patients (54.4%) had genetic testing (**Table 3**)  Genetic variants identified in 307/564 cohort participants in whom genetic testing was performedSarcomeric genesMYH7MYBPC3TNNI3MYL2≥2 pathogenic variantsNon-sarcomeric genesGAAPRKAG2LAMP2PTPN11RAF1Variant of uncertain significanceNegative
Genes (9): RAF1, MYL2, PRKAG2, MYH7, LAMP2, TNNI3, PTPN11, GAA, MYBPC3
